Gene lists read by software from the paper's tables and supplementary files (Rummagene). Names were converted to human gene symbols, whatever the organism studied; row order is not kept.

Genes (135): NPW ACADS ALPP LY6D RTTN FCN2 MTX1 OLIG2 CIMAP1C NEURL1B RNPC3 DRD5 ELP1 MS4A15 MOB3B ST7L ATF5 TMEM229B NARF ZNF296 ZNF710 TMEM176B GLCE SLC25A47 ERVH48-1 NTN3 RRBP1 FBXL20 NFS1 ITGA9 PTBP2 SLC16A8 PDGFRL HLA-DQB2 ANGPTL6 AHI1 C1QB TFAP2E OR5B21 PRKCI ZNF385A ITGA3 IFNA17 TMEM150B FRY FOXD4L6 TMEM161B LRG1 MYMK PRKCA ATP1A4 TOGARAM1 MICA KCNG4 EPOP PNPLA5 FAM168A TGM2 PLEKHA1 CATSPERQ CDK18 GRM6 H2AC20 IFNL3 CISD3 SMKR1 IL22RA1 MUC6 MICB PAQR4 TMEM9 ADAD2 ARHGAP27 MATN4 CDK8 INPP5A SCRN2 GAS6 GHRL SDS KPNB1 ADAM33 NAF1 RBMS2 KCTD5 ANGPTL4 BHLHA15 TNK2 IFNAR1 BEGAIN LRRC30 NRXN2 FAM90A8 FKBP2 CIB2 GPR3 IFNL1 TRIB3 TTPAL SYCN BOLA1 ULK4 SLC27A3 FAF1 AGXT SLC2A10 RARG ISOC2 TPBGL THTPA PFDN4 IFNA8 ATP23 IL27 ETV4 UBQLNL SMTNL2 TCTN3 TNKS ASPRV1 NEK1 ANKRA2 KRT33A MAPK8 PRG2 HRCT1 FUOM FNDC8 MROH6 MMP2 NCR3LG1 UBR3 PRR19 THAP11 LHFPL4
Column: Table_1.docx-0-Gene_symbol
Caption: age at sample collection. The matching results are illustrated with a dot plot in **Supplementary Figure 1A**  Click here for additional data file

Genes (5): NEURL1B KRT33A PAQR4 INPP5A IFNL1
Column: fimmu-11-00452.nxml--Top_6_genes_ordered_byp-value_for_time_to_delivery_term
Caption: 1 at an FDR of 0.1, and 6 genes at an FDR of 0.05 (**Table 3**)  Differentially expressed genes in stimulated samples for time to deliver termGene symbolIFNL1NEURL1BINPP5ASNORD18AKRT33APAQR4

Paper: PMC7089959
